Paper: PMC12244780
Source: Rummagene, which extracts columns of genes from supplementary tables. Genes are given as human symbols even where the study used another organism, and not in the table's order.

Column: pone.0327669.s001.xlsx-proteinGroups-Gene_names
Genes (799): LRRC59, VCP, PLOD2, HSP90B1, OAS3, EHD4, PCBP2, RB1CC1, ABCC3, MORF4L2, APOL2, EIF1AX, POLI, TMOD3, POLR3C, RPL37A, CAV2, HIC2, LIMS1, SNW1, FABP5, SAMHD1, ZC3H18, MRPL48, CDKN2A, EZR, PUM3, PRPF38A, RBM25, SLPI, PRPF19, AHCY, EIF3E, ACIN1, RPL15, LTF, CACYBP, RPLP2, PDIA6, IGF2BP2, OAS2, ALDH18A1, DNAJA2, MFAP1, NUDT21, MIF, CAND1, FH, MAP1B, IPO7, DNAJA1, MRPL40, PRKRA, CCT6A, YWHAQ, KHSRP, RPL31, COXFA4, MRPS7, MRPS34, EIF1AY, SEC62, PSMD4, ARGLU1, ATP5PO, PSIP1, HSPD1, ERH, EEF1G, RPL13, SUPT4H1, FLOT1, KHDRBS1, PIP, DHX15, PHB2, S100A16, FGF2, CFAP99, CAVIN1, S100A9, ELP5, DAD1, CCDC47, GKAP1, TRA2B, SCAF1, RBM3, MTHFD1, ARMCX3, NOLC1, YWHAG, ASH1L, PRKDC, SPCS2, EIF2S2, IARS1, PEBP1, CCT5, TAF4, ALDH1L2, HSPA9, RPL18A, AP3S1, ZNF207, ARPC3, SF3A3, TCOF1, MTDH, DDX27, HNRNPH2, EIF4A2, CLCN2, THUMPD1, MYH9, TTLL11, GBE1, CLTC, HNRNPH1, CCT3, CAPRIN1, EPB41L3, VBP1, ARL6IP6, SERPINA1, SERPINH1, ARF4, SUPT5H, EIF3L, SERBP1, THRAP3, SPATS2L, GLT8D1, MRPL46, PRDX5, ARG1, HNRNPL, SBSN, PACSIN2, RPL18, EMD, ZC3H4, GPX1, ACP1, RPS18, PRP4K, SRRM2, SAP30BP, CABLES2, RDX, CALD1, PLOD1, RPS6, RPL36, VDAC1, EHD2, RPL38, UTS2, CAPZB, PRDX6, GAR1, DRAP1, WARS1, RABL6, FBL, ECT2L, HNRNPF, SUN2, SFPQ, RSL1D1, SRPK1, SNRPA, ACTL6A, TMEM109, RINT1, IMPDH2, NIFK, DNAJC19, TJP2, RACGAP1, EBNA1BP2, HNRNPK, PTGES3, RPS25, FKBP11, KPRP, CDIPT, DDX23, MMS19, RPL7, GNL3, BUD13, CAT, TOP2B, VCL, CCT2, FUS, NCBP1, CDC5L, DPYSL2, RTCB, SREK1, GPATCH4, DDX50, LYZ, TMEM33, EXOSC4, ANXA5, RPL22, ILF2, PLS3, S100A11, HNRNPM, KNOP1, HADHB, IAH1, SARNP, PSMC5, ISG15, TRPC4AP, IQGAP1, NEMF, AKR1A1, ATP5F1A, NAMPT, EIF5, HDGFL3, H1-2, GTPBP4, KRT19, SRRM1, H1-5, EIF3A, EXOSC10, PDIA4, ELAVL1, KPLCE, GPX8, ELP4, RPL9, EIF2S1, MCM2, DNAJC9, ALOX12B, SNRPD2, COL6A3, TPI1, RPL32, PSMB6, SUPT16H, PSMA6, HNRNPA1, DDX5, MDK, ZCCHC8, ALDH1A3, RPL7L1, SART1, DEK, MAPK1, PDIA3, SERPINB12, EIF4H, RDH11, IDH2, RPS11, MCMBP, SHMT2, NDUFA9, H1-10, NOP10, SON, DDX18, U2SURP, SNRPD1, RPL4, SMARCA5, TMX4, LRRC47, ARL6IP4, SLC16A3, CHP1, TRIM28, BRD9, CHERP, MRPS22, ALDOA, ARHGDIA, RBM6, EMC4, ATP5F1B, RNPS1, H1-3, HNRNPU, ALYREF, ANKRD28, DSTN, SRSF3, CNN2, CTSB, SLC25A3, IK, PRDX1, NACA, DBF4B, DMBT1, ZC3H15, HDAC1, PGM1, ASCC3, U2AF2, RPS3A, CKAP4, DARS1, SRSF9, CD63, MRPS33, CWC25, DCTD, KARS1, PRPF38B, MTMR7, PDLIM7, TUFM, AKAP8L, DNAJB4, SRP72, PES1, USP14, FLNB, HSP90AB1, RPL34, PHB1, VPS35, RPS24, RPL14, PPIB, ADAR, RPL10, SYNE1, NONO, TPM3, ISY1, RHOC, HSPB1, INTS8, PHGDH, MCM7, LSM4, RPS28, ARPC2, RACK1, RPL3, DEF6, PSMD6, ANXA6, CLPB, CFL1, FEN1, RAB21, SNRPF, SQSTM1, EIF5B, RIOX1, RRBP1, EIF3D, CTSD, LIMA1, KATNAL2, PGAM5, FIP1L1, CTPS1, RTN4, PRDX2, ARHGEF2, PBXIP1, CAV1, KRT6B, CCDC124, ETF1, SRSF1, PPP2R2A, SWAP70, EEF1D, TRIP11, PPP1CB, PCMT1, DDX1, WBP11, HMGCS1, RECQL, BTF3, HNRNPDL, VARS1, IPO5, SEC11A, PCNA, EIF3F, KPNA2, NDUFS3, FARSB, RBM15, CNN3, RPL7A, CDSN, PSMC1, MACROH2A1, LRPAP1, ELOC, TGM3, RBM14, DDX41, LYAR, RPL12, HSP90AA1, CTNND1, CASP14, VDAC3, PPIA, EDIL3, HDLBP, SLC25A1, CCDC71L, CNTRL, PTBP1, CHD4, TAF15, PPM1G, COPA, DNM1L, MANF, SURF4, CORO1C, RPL24, FAU, TBCB, RPL11, DHX9, YBX1, TMPO, HNRNPH3, FLNC, CSNK2A2, DDX46, SSRP1, RPS29, ATP5F1C, RPL21, RPS7, RCC2, RTRAF, DRG1, GATAD2B, CFAP20, RPS2, VDAC2, BAG2, HSPA8, HNRNPR, MAP1A, HMGA2, ASCC2, MCM5, FKBP3, STT3B, SRRT, SLTM, RUVBL2, CYB5R3, CCT4, PSMD14, RPL8, FAM32A, IFIT3, RPS8, RAB3GAP1, TAF10, EXOSC6, AIMP2, HNRNPAB, HMGA1, PAICS, MX1, PPP6C, GNG12, RPL35A, SPOCK1, TRIM36, SEC22B, RBM10, SEC61G, HNRNPUL1, S100A8, DSC1, SFXN1, TUBB6, PARP1, DDX21, SF3B2, SCFD1, MDH2, RPL19, AKAP17A, SPCS3, CTDSPL2, TARS1, MX2, PTDSS1, PCBP1, RRS1, LAP3, GAPDH, RPL27, PRPF40A, RBM4, CD68, P4HB, PLIN2, CBX3, GNL2, MRPL23, GNA11, TREH, RBM34, SRSF11, PLSCR1, MSN, TNPO1, SFN, MCM3, H1-0, ABCF1, FDPS, RBM5, SOD2, ILF3, RRP1B, FRG1, MRPL47, TRIP4, FSCN1, SLC25A11, PGRMC1, AZGP1, EIF4A1, NHP2, RBM17, CTSS, SND1, RPS15A, SRSF7, NUDC, UQCRC1, CCDC50, PPP6R1, UQCRC2, VIM, LUC7L3, RPS23, MYH14, P4HA1, CPSF4, GGT1, PNN, TCP1, PLEC, CYFIP1, EIF6, H2AC21, GANAB, RP9, REXO4, TLN1, RARS1, MAGED2, PDIA5, RPS17, EIF2B4, PPP6R3, NUMA1, MAP4, RPS15, YWHAH, CSTA, DLG1, TES, GSTP1, WDR1, GTF2E2, LTV1, PFN1, SLC25A24, DNAH8, SP110, NOP2, RPN1, RPS14, IFI16, H1-1, SYN3, RFC4, NOP58, EFTUD2, RPL23, SYNCRIP, RALY, KTN1, NPM1, RPS3, SNRPE, ENO1, BCLAF1, RPSA, SNRNP70, RPS5, CCDC137, IPO8, HNRNPA0, ERP44, FLNA, NARS1, HNRNPD, SSR3, NOP56, TKT, CS, FBLL1, STAU1, RTTN, MRPL55, PQBP1, GGCT, SYPL1, LUC7L, RPS9, SEC61B, SFSWAP, LDHA, RPL23A, TAF6, TUBB3, PPA1, LMNA, TOP1, MBNL1, UBA1, RPL28, RPS16, EWSR1, CKAP5, TSR1, ARHGEF10, TXN, HAL, CAP1, YWHAZ, DDX17, CTTN, TMEM165, THOC1, TRIM25, MATR3, RPS13, RSRC2, ELP6, TSLIG3A, TECR, JUP, SRP68, FUBP3, RPL35, HMGB2, SNU13, PUF60, CNDP2, HNRNPA3, CSRP1, SHROOM3, ATP5MG, EIF2AK2, RPL6, YWHAE, OTUD6B, LGALS1, PMPCB, LASP1, PRPF4, SEC61A1, AP3B1, TUBB, SNRPD3, BUB3, TJP1, MCM4, RPS19, FASN, MCM6, EIF2A, UBTF, PKP1, S100A6, RAB14, CLIC4, IFIH1, CCT8, RPL30, SRP14, CPSF6, SUB1, STAT1, RAN, PFN2, CBX5, DNAJB11, MGST1, TMA16, NME1, EEF2, TNFAIP2, PPIL4, PGD, RAB18, PGK1, LUC7L2, XRCC6, CLIC1, MYBBP1A, PSMD11, PLOD3, H1-4, ABI1, RPS20, PPP6R2, TALDO1, C1orf35, MRPL2, PRMT1, NUCLEOLIN, ACAT1, RAC1, NOC2L, HSPA5, YWHAB, GMPS, ACTN1, FLOT2, RPS12, SNRNP27, APRT, RPL27A, DSG1, AKR7A2, NCBP2AS2, C11orf98, MTA2, CHTOP, RBM39, PKM, PLP2, SPATA7, IFIT1, CSRP2, CCT7, DKC1, MYOF, PSMD3, RRP15, SRPRB, LDHB, TRIR, RFC2, SNIP1, TAGLN2, POLR3F, DSP, EIF4B, PRPF6, STT3A, ANXA1, SLC27A3, HP1BP3, KRR1, DCD, CAPN2, CHLSN, RANBP6, SF1, RPS4X, RPL5, THOC7, CCN1, ANKLE2, PSMD2, KPNA4, H4C1, LGALS7, SHCBP1, NAT10, RPL29

Column: pone.0327669.s001.xlsx-Sheet1-Gene_names
Genes (131): PSMD4, AKAP17A, IPO5, CNN2, MRPS7, ACP1, CDKN2A, RIOX1, DDX1, CTNND1, KPNA2, PACSIN2, SEC61A1, TRIP11, FARSB, COXFA4, NOC2L, PPM1G, PCNA, IPO8, IGF2BP2, ZC3H4, RECQL, HDLBP, LAP3, PDIA5, EXOSC6, XRCC6, RTCB, ZCCHC8, SYNCRIP, TUFM, MTHFD1, CALD1, ZC3H18, MDH2, ALOX12B, THOC1, CYFIP1, NAMPT, MTMR7, S100A16, WBP11, PRPF19, OAS2, IFIT3, POLR3F, PLEC, TAF15, SPOCK1, PRPF38A, DNAJC9, PRP4K, SRP14, KHSRP, EIF2S1, CCDC124, NUDC, RTTN, LIMA1, EIF3E, GPX8, MAP1A, CHD4, POLR3C, EIF4H, PPP6R3, FEN1, ADAR, RARS1, CDC5L, MX2, PBXIP1, THRAP3, TRIP4, SLC16A3, FLNB, MCM2, KPLCE, RAB3GAP1, NCBP1, TRPC4AP, RDX, PHGDH, PLOD1, CTTN, FDPS, FUBP3, IFIH1, DLG1, RPL9, PPP6R2, H1-3, UQCRC1, CTDSPL2, PDLIM7, DHX9, KPRP, TAF6, TMOD3, HADHB, DPYSL2, EIF3A, RSRC2, MRPL40, RACGAP1, TUBB6, MATR3, CAPRIN1, SARNP, AKR1A1, VCL, MRPL47, PRPF38B, RAB18, IFIT1, SHCBP1, TAF10, DARS1, IQGAP1, SOD2, SLC25A1, KTN1, CCDC50, CAPN2, SNRNP70, PSMD11, CSTA, EIF4B, SPATS2L, CCDC137
